Source: Rummagene, which extracts columns of genes from supplementary tables. Genes are given as human symbols even where the study used another organism, and not in the table's order.

Genes (7): RPS16 RPS13 PSMD1 RPS17 RPS18 RPS5 RPS15
Column: mmc1.pdf-10-
Caption: Multimedia component1

Paper: PMC10082471
